Paper: PMC4932178
Gene lists read by software from the paper's tables and supplementary files (Rummagene). Names were converted to human gene symbols, whatever the organism studied; row order is not kept.

Column: ncomms12050-s2.xlsx-Sheet1-Unnamed_3
Caption: Supplementary Data 1eQTL and meQTL analysis
Genes (50): CDK5, DDX27, NUB1, NPIPB15, CDKN2A, TMUB1, PRKAG2, RFWD3, DMRTA1, LDHD, RHEB, NOS3, ZNFX1, MLKL, MTAP, JARID2, PSMD7, SMARCD3, STAU1, WDR59, PRDM1, RTN4IP1, SLC4A2, CDKN2B, ATG9B, DTNBP1, PREX1, GLG1, ABCF2, ASIC3, ATG5, BAMBI, AGAP3, KCNH2, WAC, TMEM176A, CSE1L, CHPF2, FASTK, ASB10, AOC1, QRSL1, ARFGEF2, MPP7, FA2H, WDR86, CRYGN, ZNRF1, ABCB8, TMEM176B
